Gene lists read by software from the paper's tables and supplementary files (Rummagene). Names were converted to human gene symbols, whatever the organism studied; row order is not kept.

Genes (337): ABCD1, ABHD11, ABHD4, ABI3BP, ABRAXAS2, ACOT9, ACSS3, ADAMTS10, ADAMTS8, ADCY2, ADGRA1, AFF3, AFP, AGO1, AIFM3, AMHR2, ANKLE1, ANKMY2, ANKRA2, ANKRD9, ANO6, AP4S1, AQP3, ARHGAP1, ARHGAP9, ARHGEF38, ARHGEF39, ARMCX4, ASB8, ASIC1, ATL1, AZI2, BAG4, BCO2, BNC2, BRAP, BROX, C1QC, C5orf46, CACNA1S, CANX, CBL, CBR4, CCDC170, CCL19, CCR4, CCT3, CCT7, CD180, CDC25B, CDHR2, CDK10, CEP128, CHD6, CILK1, CIMIP1, CLIC1, CLTC, COL19A1, COP1, COQ8A, CWH43, CYP4F2, CYTH4, CYTIP, DAGLA, DBI, DCTN1, DCTN3, DEFB113, DENND5B, DHPS, DHRS13, DHX16, DNAH5, DNAJB4, DPH1, DRD4, DRGX, DSC2, DSTN, DUSP6, EDNRA, EEA1, ELANE, ELAPOR1, ENOX2, EPHA6, ERBB4, ERI1, ERLIN1, ERP27, ESM1, ESPL1, ETV7, F13A1, FAIM, FAM178B, FAM199X, FANCA, FANCG, FASN, FBXL4, FHL1, FIS1, FKBP15, FLYWCH1, FOCAD, FOXA1, FOXE3, FYRD1, FZD1, GALNT1, GATAD1, GDF9, GEMIN6, GID4, GLIPR2, GLT8D1, GMIP, GNPNAT1, GPATCH1, GPR137, GRPEL1, GTF2H1, GTPBP1, H3C12, HADH, HEMK1, HERPUD1, HJURP, HMBOX1, HMGB2, HS6ST2, HUWE1, ICOSLG, IDH3G, IFITM10, IL31, IL5RA, JAGN1, JAM3, JUND, KCNH5, KCNJ3, KCNK18, KCNK7, KCNS2, KHDRBS2, KLF17, KLK5, KXD1, LIMS2, LRIT3, LRRC3C, MAGEB4, MAMSTR, MAPKBP1, MAST1, MAT2A, MECR, MED17, MEIOB, MEN1, MEPCE, METTL5, MFN2, MFSD2A, MMRN1, MOGAT1, MOV10, MRPL18, MRPL23, MRPL3, MRPL41, MTCL2, MTERF4, MTF1, MXD4, NADK2, NAT2, NBEA, NDC1, NEDD1, NF2, NOP58, NPBWR1, NPNT, NPY, NPY2R, NR5A2, NTSR2, NUDT9, NUMA1, OPN5, OSBPL1A, OSBPL8, OSGIN1, OSTM1, P2RY1, PANK1, PANX3, PAPSS2, PCSK2, PDCD6IP, PDK2, PDS5A, PEX5L, PGAP2, PIAS1, PKLR, PLA2G4E, PLCD3, POC1B, PODXL, POLE, POLE3, POLN, PP2D1, PRDM11, PRICKLE1, PRKD1, PRPSAP2, PRSS21, PSMA8, PSMD10, PTPRS, PTX4, PVALB, R3HCC1, RAB17, RABAC1, RAD54L2, RASA2, RAX, RBL1, RCSD1, RGS10, RHBDD1, RHEBL1, RHOU, RND3, RNF150, RPL14, RPL23, RSPH4A, RTP2, S100A16, SCFD1, SCN3A, SEC14L6, SEPTIN6, SERGEF, SERTAD3, SETD3, SH3BGRL, SHISA6, SHMT2, SLC29A1, SLC2A10, SLC30A5, SLC35B2, SLC35D2, SLC35F4, SLC39A6, SLC43A3, SLC46A3, SLC49A4, SLC6A12, SLCO4C1, SLITRK3, SMIM19, SP6, SPACA7, SPHK1, SPMAP2L, SRC, SSPN, STX1A, STX4, SULT2B1, SYT3, TAFA1, TAOK3, TBC1D14, TBX10, TC2N, THAP1, TIPARP, TMED1, TMEM129, TMEM185B, TMEM235, TMEM38B, TMEM52B, TNC, TNMD, TNXB, TPST2, TRAF5, TRAK1, TREH, TRIM37, TRPM7, TSNARE1, TTC31, TTC33, TTC34, TTLL11, TUBA3C, UBE2H, UBE2Q1, UCMA, UMOD, USE1, VCP, VDR, VPS35L, VTCN1, VWA2, WDR47, WDR91, WFDC5, YWHAQ, ZAP70, ZCCHC9, ZFAND2B, ZNF2, ZNF280D, ZNF300, ZNF382, ZNF560, ZNF628, ZNF774, ZNF783, ZNRF1, ZZEF1
Column: Table_1.xlsx-Supplementary_Table_1-Gene
Caption: identified to AQP4 (Supplementary Tables 7 and 8) and MOG (Supplementary Tables 9 and **10**)  Predicted HLA class II binding peptides in MOG. Predicted weak binders, strong binders, and promiscuous binders (peptides predicted to bind multiple HLA alleles) are highlighted in green, yellow and red, respectively  Click here for additional data file

Genes (252): AGK, AIRE, AMMECR1L, APOE, ARG2, ATF1, ATG7, ATM, AXL, BID, BLK, BLNK, C1R, C1S, C3, C4BPA, C5, C6, C7, C8A, C8B, C9, CAMP, CARD11, CARD9, CASP10, CCL19, CCL22, CCL24, CCL28, CCL8, CCR4, CD180, CD207, CD209, CD22, CD244, CD276, CD33, CD36, CD44, CD46, CD47, CD53, CD74, CD79A, CD9, CD96, CDH5, CFB, CFP, CHIT1, CLEC4A, CLEC6A, CLEC7A, CLU, CMKLR1, CNOT10, COG7, COLEC12, CR1, CR2, CREBBP, CSF1, CSF1R, CSF3R, CTAGE1, CTLA4, CTSH, CX3CL1, CX3CR1, CXCR1, CXCR2, DDX43, DHX16, DMBT1, DOCK9, DPP4, DUSP6, ECSIT, EGR2, ELANE, ERCC3, ETS1, F12, F13A1, FAS, FCER1A, FCER2, FCF1, FLT3, FN1, FYN, GNLY, GPATCH3, GUSB, GZMM, ICOSLG, IFI16, IFIH1, IFITM1, IFNA7, IFNAR1, IGF2R, IKBKB, IKBKE, IL11, IL11RA, IL12B, IL12RB1, IL12RB2, IL13RA1, IL15RA, IL16, IL17RA, IL17RB, IL18R1, IL18RAP, IL1R1, IL1R2, IL1RAP, IL21R, IL22, IL22RA1, IL24, IL27, IL33R, IL36R, IL4R, IL5RA, IL6ST, ILF3, INPP5D, IRF4, IRF7, ITGA1, ITGA2, ITGAE, ITGAX, ITGB2, ITGB4, JAK2, JAK3, JAM3, KLRB1, LAG3, LAMP3, LCN2, LCP1, LIF, LRP1, LTF, LTK, LY9, MAF, MAGEB2, MAGEC1, MAP3K5, MAP3K7, MAP4K2, MAPK3, MAPKAPK2, MARCO, MASP2, MAVS, MEFV, MERTK, MFGE8, MME, MR1, MRPS5, MST1R, MX1, NCAM1, NFATC1, NFATC2, NFATC4, NFKB1, NFKBIA, NOD1, NOD2, NOTCH1, NRP1, NUBP1, NUP107, PASD1, PDCD1LG2, PDGFRB, PIK3CD, PIK3CG, PLA2G1B, POLR2A, PRAME, PRF1, PSEN2, PSMB8, PTPRC, RELA, RELB, REPS1, RRAD, S100A7, SAP130, SBNO2, SELE, SELPLG, SEMG1, SERPINB2, SIGLEC1, SLAMF6, SMPD3, SPINK5, SPN, ST6GAL1, STAT2, STAT6, SYCP1, SYK, TAB1, TAL1, TANK, TAP2, TBX21, TCF7, TFRC, THBD, TICAM1, TLR1, TLR10, TLR2, TLR5, TLR6, TLR9, TNFAIP3, TNFRSF11B, TNFRSF13B, TNFRSF13C, TNFRSF14, TNFRSF17, TNFRSF1B, TNFSF10, TNFSF14, TOLLIP, TRAF2, TRAF3, TREM1, TTK, TXNIP, TYK2, XCR1, ZAP70, ZNF143
Column: Table_1.xlsx-Supplementary_Table_3-HUGO_Name

Genes (79): CCR4, CD180, CD207, CD209, CD22, CD244, CD276, CD33, CD36, CD44, CD46, CD47, CD53, CD74, CD79A, CD9, CD96, CDH5, CR1, CR2, CSF1R, CSF3R, CTLA4, CXCR1, DPP4, FAS, FCER2, FLT3, ICOSLG, IFITM1, IGF2R, IL12RB1, IL15RA, IL17RA, IL18R1, IL18RAP, IL1R1, IL1R2, IL21R, IL4R, IL5RA, IL6ST, ITGA1, ITGA2, ITGAE, ITGAX, ITGB2, ITGB4, KLRB1, LAG3, LAMP3, LRP1, LY9, MME, MST1R, NCAM1, NRP1, PDCD1LG2, PTPRC, SELE, SELPLG, SIGLEC1, SLAMF6, SPN, TFRC, THBD, TLR1, TLR10, TLR2, TLR6, TLR9, TNFRSF13B, TNFRSF13C, TNFRSF14, TNFRSF17, TNFRSF1B, TNFSF10, TNFSF14, TREM1
Column: Table_1.xlsx-Supplementary_Table_3-CD_Name

Genes (241): AGK, AIRE, AMMECR1L, APOE, ARG2, ATF1, ATG7, ATM, AXL, BID, BLK, BLNK, C1R, C1S, C3, C5, C6, C7, C8A, C8B, C9, CAMP, CARD11, CARD9, CASP10, CCL19, CCL24, CCL28, CCL8, CCR4, CD180, CD209, CD22, CD244, CD276, CD33, CD36, CD44, CD46, CD47, CD53, CD74, CD79A, CD9, CD96, CDH5, CFB, CFP, CHIT1, CLEC4A, CLEC6A, CLEC7A, CLU, CMKLR1, CNOT10, COG7, COLEC12, CR1, CR2, CSF1R, CSF3R, CTAGE1, CTLA4, CTSH, CX3CL1, CX3CR1, CXCR2, DDX43, DHX16, DMBT1, DOCK9, DPP4, DUSP6, ECSIT, EGR2, ELANE, ERCC3, ETS1, F12, F13A1, FAS, FCER1A, FCER2, FCF1, FLT3, FN1, FYN, GNLY, GPATCH3, GUSB, GZMM, ICOSLG, IFI16, IFIH1, IFITM1, IFNA7, IFNAR1, IGF2R, IKBKB, IKBKE, IL11, IL11RA, IL12B, IL12RB1, IL12RB2, IL13RA1, IL15RA, IL16, IL17RA, IL17RB, IL18R1, IL18RAP, IL1R1, IL1R2, IL1RAP, IL21R, IL22, IL22RA1, IL24, IL33R, IL36R, IL4R, IL5RA, ILF3, INPP5D, IRF4, IRF7, ITGA1, ITGAE, ITGB2, ITGB4, JAK2, JAK3, JAM3, KLRB1, LAG3, LAMP3, LCN2, LCP1, LIF, LRP1, LTF, LTK, LY9, MAF, MAGEB2, MAGEC1, MAP3K5, MAP3K7, MAP4K2, MAPK3, MAPKAPK2, MARCO, MASP2, MAVS, MEFV, MERTK, MFGE8, MME, MR1, MRPS5, MST1R, MX1, NCAM1, NFATC1, NFATC2, NFATC4, NFKB1, NFKBIA, NOD1, NOD2, NOTCH1, NRP1, NUBP1, NUP107, PASD1, PDCD1LG2, PDGFRB, PIK3CD, PIK3CG, POLR2A, PRAME, PRF1, PSEN2, PSMB8, PTPRC, RELA, RELB, REPS1, RRAD, S100A7, SAP130, SBNO2, SELE, SELPLG, SEMG1, SERPINB2, SIGLEC1, SLAMF6, SMPD3, SPINK5, SPN, ST6GAL1, STAT2, STAT6, SYCP1, SYK, TAB1, TAL1, TANK, TAP2, TBX21, TCF7, TFRC, THBD, TICAM1, TLR1, TLR10, TLR2, TLR5, TLR6, TLR9, TNFAIP3, TNFRSF11B, TNFRSF13B, TNFRSF13C, TNFRSF14, TNFRSF17, TNFRSF1B, TNFSF10, TNFSF14, TOLLIP, TRAF2, TRAF3, TREM1, TTK, TXNIP, TYK2, XCR1, ZAP70, ZNF143
Column: Table_1.xlsx-Supplementary_Table_3-Common_Name

Genes (254): AGK, AIRE, AMMECR1L, APOE, ARG2, ATF1, ATG7, ATM, AXL, BID, BLK, BLNK, C1R, C1S, C3, C4BPA, C5, C6, C7, C8A, C8B, C9, CAMP, CARD11, CARD9, CASP10, CCL19, CCL22, CCL24, CCL28, CCL8, CCR4, CD180, CD207, CD209, CD22, CD244, CD276, CD33, CD36, CD44, CD46, CD47, CD53, CD74, CD79A, CD9, CD96, CDH5, CFB, CFP, CHIT1, CLEC4A, CLEC6A, CLEC7A, CLU, CMKLR1, CNOT10, COG7, COLEC12, CR1, CR2, CREBBP, CSF1, CSF1R, CSF3R, CTAGE1, CTLA4, CTSH, CX3CL1, CX3CR1, CXCR1, CXCR2, DDX43, DHX16, DMBT1, DOCK9, DPP4, DUSP6, ECSIT, EGR2, ELANE, ERCC3, ETS1, F12, F13A1, FAS, FCER1A, FCER2, FCF1, FLT3, FN1, FYN, GFAP, GNLY, GPATCH3, GUSB, GZMM, ICOSLG, IFI16, IFIH1, IFITM1, IFNA7, IFNAR1, IGF2R, IKBKB, IKBKE, IL11, IL11RA, IL12B, IL12RB1, IL12RB2, IL13RA1, IL15RA, IL16, IL17RA, IL17RB, IL18R1, IL18RAP, IL1R1, IL1R2, IL1RAP, IL21R, IL22, IL22RA1, IL24, IL27, IL33R, IL36R, IL4R, IL5RA, IL6ST, ILF3, INPP5D, IRF4, IRF7, ITGA1, ITGA2, ITGAE, ITGAX, ITGB2, ITGB4, JAK2, JAK3, JAM3, KLRB1, LAG3, LAMP3, LCN2, LCP1, LIF, LRP1, LTF, LTK, LY9, MAF, MAGEB2, MAGEC1, MAP3K5, MAP3K7, MAP4K2, MAPK3, MAPKAPK2, MARCO, MASP2, MAVS, MBP, MEFV, MERTK, MFGE8, MME, MR1, MRPS5, MST1R, MX1, NCAM1, NFATC1, NFATC2, NFATC4, NFKB1, NFKBIA, NOD1, NOD2, NOTCH1, NRP1, NUBP1, NUP107, PASD1, PDCD1LG2, PDGFRB, PIK3CD, PIK3CG, PLA2G1B, POLR2A, PRAME, PRF1, PSEN2, PSMB8, PTPRC, RELA, RELB, REPS1, RRAD, S100A7, SAP130, SBNO2, SELE, SELPLG, SEMG1, SERPINB2, SIGLEC1, SLAMF6, SMPD3, SPINK5, SPN, ST6GAL1, STAT2, STAT6, SYCP1, SYK, TAB1, TAL1, TANK, TAP2, TBX21, TCF7, TFRC, THBD, TICAM1, TLR1, TLR10, TLR2, TLR5, TLR6, TLR9, TNFAIP3, TNFRSF11B, TNFRSF13B, TNFRSF13C, TNFRSF14, TNFRSF17, TNFRSF1B, TNFSF10, TNFSF14, TOLLIP, TRAF2, TRAF3, TREM1, TTK, TXNIP, TYK2, XCR1, ZAP70, ZNF143
Column: Table_1.xlsx-Supplementary_Table_3-Gene; Table_1.xlsx-Supplementary_Table_3-Gene_1

Genes (5): C1S, C3, C7, C8B, C9
Column: fimmu-13-900605.nxml--Gene
Caption: to multiple variants predicted deleterious to protein structure and function by in silico algorithms (**Table 3**)  List of damaging rare genetic variants identified by exome sequencing in the genes encoding proteins that are part of the complement systemC1SC3C7C8BC9

Paper: PMC9578444
